Gene lists read by software from the paper's tables and supplementary files (Rummagene). Names were converted to human gene symbols, whatever the organism studied; row order is not kept.

Genes (7): CRISP2, DDX53, DKKL1, FTHL17, LDHC, LUZP4, TFDP3
Column: v1.xml-Table1-Unnamed_5

Genes (9): CCDC110, HORMAD1, LEMD1, SLCO6A1, SPACA3, SPMAP2, TAF7L, TEX15, TPTE
Column: v1.xml-Table1-Unnamed_7

Genes (5): DDX53, DKKL1, LDHC, LUZP4, TFDP3
Column: v1.xml-Table2-Unnamed_10

Genes (6): CRISP2, FTHL17, HORMAD1, TAF7L, TEX15, TPTE
Column: v1.xml-Table2-Unnamed_11

Genes (5): CCDC110, LEMD1, SLCO6A1, SPACA3, SPMAP2
Column: v1.xml-Table2-Unnamed_12

Paper: PMC11467808
